Source: Rummagene, which extracts columns of genes from supplementary tables. Genes are given as human symbols even where the study used another organism, and not in the table's order.

Genes (19): NRG1, DCLK1, FBXL17, BMP3, GRM8, GREB1, MAPK6, PTBP2, CGREF1, NEIL3, CYP4F2, ANXA6, MAGI2, RPL21, MMP13, CXCL9, DDX10, CAPZA1, ANGPT1
Column: 1471-2350-8-S1-S7.nxml--Gene_region_within_60_kb
Caption: analyses, the strongest associations for the QT, RR and PR phenotypes were for SNPs rs10507**3**  Top GEE association results for electrocardiographic phenotypesRPL21DDX10NRG1ANXA6CYP4F2MAPK6MAGI2CAPZA1MMP13BMP3PTBP2NEIL3GREB1DCAMKL1CXCL9GRM8FBXL17CGREF1ANGPT1

Paper: PMC1995612
